Paper: PMC3766266 (part 78 of 105)
Gene lists read by software from the paper's tables and supplementary files (Rummagene). Names were converted to human gene symbols, whatever the organism studied; row order is not kept.

Column: 1476-4598-12-70-S6.xlsx-c2_all_v3_1_symbols_7ARACNE_FAe-Unnamed_274
Genes (354): ABCG5, ABHD13, ABHD4, ACAN, ACAP1, ACTR2, ADAM22, ADCY8, ADGRG6, AFG2B, AK1, AKAP11, ALDH2, ALPI, ANAPC10, ANXA2, ANXA4, AOC2, AOX1, APOH, APPBP2, ARID5B, ARL6IP5, ASCL2, ASF1B, ATP1A2, ATXN7L3B, AUH, B4GALT5, BCL2A1, BICD2, BMPR2, BRAF, BST2, BTBD9, BUB1B, BYSL, C1orf122, CA12, CASP1, CBLN2, CCL26, CCND2, CCNE2, CCNT2, CD14, CD1D, CD40, CDK7, CDON, CDT1, CEBPA, CERS2, CFAP276, CFH, CIP2A, CLPTM1, CMA1, CNEP1R1, CNOT1, COMMD1, COX4I1, CPOX, CPS1, CSF2RB, CSN3, CUTA, DAPK3, DCAF12, DGKZ, DLD, DNAJB4, DPH3, DRC2, DUSP1, DYRK1A, ECHDC2, EFNA5, EHD1, EMP3, ENPP2, EPHA2, ERH, ERO1A, EZH2, F10, FAM120A, FKBP5, FMO5, FN1, FRMPD2, FTL, FUS, FXR1, GABRP, GAGE1, GALNT13, GAS6, GATA2, GATA3, GDNF, GEM, GLT8D1, GORASP1, GPC1, GPR152, GSK3B, GTF2B, H1-5, HACD3, HBZ, HEY1, HIF1A, HIP1, HK2, HLA-DOB, HMGN4, HOXA10, HOXA9, HSD17B12, HSP90AA1, HTR1B, IDH3G, IDO1, IGDCC4, IGFBP2, IL13RA1, IL17C, IL17D, IL17RB, IL9R, IPCEF1, IRAK1, ITGB5, JAK2, JAM3, JMJD4, KAT8, KCNAB2, KCNB2, KCNK5, KCNMB4, KCNN3, KDM6A, KHDRBS1, KHSRP, KIAA1143, KIAA1217, KIAA1671, KLHL23, KRT18, LAMB3, LBP, LGALS13, LRRC17, LRRC61, LRRCC1, LY6E, MAGOH, MAN1A2, MAP4, MARVELD2, MCM3, ME3, MED11, MEGF9, METAP1, METTL9, MFGE8, MGA, MRE11, MREG, MRM2, MRPL48, MS4A4A, MSH6, MTHFD2, MVP, MYADM, MYB, MYO7A, NAA38, NCAPD2, NDUFA12, NEDD9, NMNAT2, NR2F1, NRAP, NRDE2, NRGN, NRK, NUP210, NUPR1, OLFML2A, OR10H3, OR14J1, OR4E2, OR6K2, OSBPL1A, OSBPL8, P2RY10, P4HA1, PAIP1, PARP9, PCSK1N, PDE10A, PDK4, PGAP4, PHB1, PHLDB2, PIAS1, PIK3C3, PIK3R2, PINK1, PITHD1, PLCL2, PLEKHO1, PLIN1, PM20D1, POU4F2, PPARD, PPP1R13L, PPP2R1A, PPP2R5C, PPP3CC, PRAF2, PRDX1, PRKRIP1, PRPH, PRPS1, PRSS8, PRTN3, PRXL2A, PSMB5, PSMD1, PSMD13, PTGER3, PTH2R, PTPN12, PUS7, RAB4A, RAB5B, RAC2, RAD51, RAPGEF2, RBPMS, RCAN3, RDH10, REPIN1, RGS16, RGS19, RHOA, RIN2, RNASE6, RPL23, RPL23A, RPL37, RPL41, RPS14, RPTN, RREB1, RSRC1, RWDD1, SART3, SASS6, SCPEP1, SEMA3C, SEMA4A, SGCG, SHMT1, SHPK, SIX3, SIX6, SKP2, SLC12A8, SLC14A2, SLC17A5, SLC25A25, SLC27A2, SLC2A4RG, SLC6A1, SMAP1, SMC4, SNAP23, SORD, SP110, SPARC, SPINK4, SPON1, SPTBN1, SRD5A2, SSTR1, STIP1, STK11IP, SUPT16H, SYDE2, TAF15, TBC1D9B, TCEAL2, TCERG1L, TCTA, TFAM, TGFB1, TGFBI, THY1, TM7SF3, TMC5, TMC6, TMED5, TMEM243, TMEM248, TMF1, TMOD2, TMPRSS6, TNFAIP2, TNFRSF19, TNFSF14, TOP2A, TPM1, TRIM22, TRIM27, TRIM28, TRIP13, TRIT1, TSHB, TSPAN1, TSPAN31, TUBA4A, TUBD1, TXLNA, TXNDC15, TXNRD1, UBD, UBE2D2, UBE2V2, UBXN2A, UGDH, UTP25, VAPB, VEGFD, VIPR1, VOPP1, VSNL1, WDR74, WFDC2, WWP1, YARS2, YWHAZ, ZBED2, ZBTB3, ZC3H7B, ZMPSTE24, ZNF343, ZNF658

Column: 1476-4598-12-70-S6.xlsx-c2_all_v3_1_symbols_7ARACNE_FAe-Unnamed_275
Genes (345): ABCG8, ACSL5, ADCY9, ADIPOQ, AGT, AIM2, ALCAM, ALDOA, ALDOB, AMELX, ANGPTL1, ANKRA2, ANLN, AP4E1, APLP2, APOC1, AQP9, ARC, ARL2BP, ATF4, ATG101, ATP1A1, ATP1B1, BACH2, BDKRB2, BEND4, BKGD, BLM, BLVRA, BSG, C1R, C1RL, C4orf46, C8orf48, CA2, CCDC22, CCDC85A, CCT8, CD55, CD82, CD83, CD9, CDC123, CDC45, CDH16, CDH2, CDKN3, CELF1, CGAS, CHEK2, CHORDC1, CHRM3, CLDN10, CLDN7, CLEC2B, CMC2, CNRIP1, COL2A1, COL6A1, COMMD7, COX7B, CPNE5, CREB3L2, CSPG5, CSTF3, CTSS, CUL4A, CXCL14, CXCL16, CXCL9, CYBC1, DACH1, DAP, DCAF11, DCC, DGKZ, DHFR, DMXL2, DNAJA1, DNAJB4, EFHD1, EHHADH, EHMT2, EIF2S3, EIF5A2, EIF5B, EMCN, F2RL1, FAM133B, FAM216A, FAM89B, FARS2, FASLG, FBXL16, FGF2, FKBP5, FLRT3, FOLR1, FOXC1, FUT2, FZD5, FZD6, GALNT14, GCG, GEMIN8, GINS4, GLIPR1, GLUL, GNA14, GNG13, GNG8, GNL1, GNMT, GORASP2, GOT2, GPHRB, GPR27, GRIK2, H3C7, H4C11, HADH, HGF, HLA-DOA, HNRNPK, HNRNPU, HOXA1, HPF1, HPGD, HSPA12A, HSPA1L, HSPA9, HUS1, IDH2, IFI44, IFIT3, IFT20, IL11RA, IL13RA1, INPPL1, INTS15, IPO5, ISG15, IVD, KANK4, KCNAB2, KCNE4, KCTD6, KIF11, KIF16B, KISS1, KIT, KLF17, KNG1, KRIT1, LCORL, LLGL2, LOX, LPCAT4, LRRC23, LY6E, LY75, LYPD1, MAN2A1, MAPKAPK3, MARCKS, MCC, MCM3AP, MCM9, MEF2D, MELTF, MIA3, MIOS, MRM3, MRPL3, MS4A3, MS4A7, MTAP, MXI1, NAB2, NBEA, NCAPH2, NDRG1, NDST2, NDUFS3, NEDD9, NEK2, NEMP1, NFKBIA, NME7, NPTXR, NR2F2, NUP58, OCIAD1, OIT3, OLIG1, OR10C1, OR10G3, OR10Z1, OR4D1, OR52E4, ORMDL1, PAICS, PAK2, PARPBP, PAWR, PCDH10, PDAP1, PDCD5, PDE3B, PDE4B, PDGFRB, PDHX, PDLIM3, PEA15, PELI1, PERM1, PEX19, PFDN1, PGPEP1, PHB1, PHETA1, PI3, PLA2G4A, PLAC1, PLAC8, PLAUR, PLCH2, PLCL2, PLTP, PNP, PODN, POLR2J, PPARD, PPIF, PPM1A, PPP2R5D, PPWD1, PRDM16, PRKAA1, PRPS1, PRPSAP2, PSMF1, PUDP, PUM3, RANGAP1, RASA1, RASSF7, RECQL4, RELN, RERE, RET, RFK, RFX5, RGCC, RGS12, RGS2, RHEB, RIN1, RNASET2, RNF146, RNGTT, ROBO3, RPL11, RPL22, RPL24, RPS24, RRAD, RREB1, S100A8, SCFD2, SCHIP1, SEH1L, SEL1L3, SEMA3B, SEMA4B, SESN1, SFXN1, SGK3, SH2D2A, SH3BGRL3, SH3RF1, SHMT1, SIDT2, SKIC2, SLC36A1, SLC9A8, SNCA, SNRNP200, SNRPD2, SOX9, SPARC, SPON1, SPOP, SPRED2, SREBF2, SRR, ST3GAL1, ST3GAL6, SYT5, TACC1, TAF1C, TEPSIN, TFDP1, TGFB2, THSD7A, TIMP2, TMEM167B, TMEM200A, TMPRSS2, TMSB4X, TNF, TNFSF13, TNRC18, TNS4, TOP2A, TP53BP2, TRIM13, TRIQK, TSHR, TTC28, TUBB, TXN, TYMS, UBE2D1, UBE2J1, UHRF1, UQCRC1, UQCRFS1, VMA12, WDFY1, WDR91, WSB2, YIPF4, YPEL5, ZFP1, ZFP14, ZFP36L2, ZFP69B, ZMYM2, ZNF333, ZNF469, ZNF557, ZNF7, ZNF787, ZNF831

Column: 1476-4598-12-70-S6.xlsx-c2_all_v3_1_symbols_7ARACNE_FAe-Unnamed_276
Genes (346): ABLIM1, ACER3, ADAM12, ADAM15, ADCY4, AFM, AK3, ALOX15, AMER3, ANAPC5, ANKRD46, ANXA1, ANXA6, AOPEP, AP1M2, APCDD1, APLP2, APOBEC3B, ASIP, ATF5, ATP1A1, ATP6AP1, BACH1, BAD, BCAT1, BCO1, BHLHA15, BICD1, BLOC1S2, BOP1, BRCA2, BTG2, C4orf50, C5, C9orf85, CADM1, CADPS2, CASP1, CASTOR1, CCN4, CD3D, CD53, CDC123, CDC45, CDKN1C, CEACAM3, CELSR2, CER1, CFP, CHCHD1, CHMP2B, CLCN3, CLDN1, CLDN7, CLDND1, CLP1, CLSPN, CMPK1, CNOT11, CNTN2, COX6C, CPD, CPM, CROT, CTBP2, CTDP1, CTPS1, CTSB, DACT2, DCTN3, DDX46, DEFB129, DFFA, DGKH, DHFR, DHRS9, DIPK2A, DLGAP5, DLK2, DNM1, EDN1, EIF1AY, EIF4A1, EIF4G3, ENO1, ENO2, ENPP4, EPB41L2, EPHX2, EPOR, EXOC8, EZH1, F2R, FAM20C, FBXO32, FCGR1A, FEN1, FEZ2, FGFR3, FHOD3, FLNC, FNDC3A, FUS, GADD45G, GCC1, GEM, GFI1, GKAP1, GNA12, GON4L, GOSR1, GPR158, GPX1, GRB2, GRK4, GSK3B, H2AC13, H3C14, H4C3, HADHB, HBA2, HBB, HFE, HHIP, HNRNPL, HOXA5, HRH4, HSPB1, HTN1, ID2, IDE, IFRD1, IL10, ITGA3, ITIH1, KAT8, KCNH1, KCNK6, KCTD1, KCTD15, KCTD3, KDM6B, KHDRBS1, KIF14, KIF18A, KLF16, KLHL5, KLHL9, L1CAM, LAIR1, LAMP2, LCK, LOXL4, LPCAT3, LRIG1, LRRC23, LSP1, LTF, LY86, LYLDT1, LZTFL1, MAD1L1, MAG, MAK16, MAP3K3, MAPK3, MAST4, MELK, MGAT3, MGST3, MKI67, MLLT11, MPDZ, MPHOSPH10, MRPL38, MS4A8, MSH5, MTMR7, MUC4, MXI1, NAA40, NAP1L1, NAPRT, NCAPD3, NDRG2, NDUFA5, NECAB1, NECAP2, NEDD4L, NEK2, NENF, NEO1, NET1, NMI, NOG, NOL10, NOP2, NQO1, NSUN3, NUP205, NUP62, NUP85, NYNRIN, OGFOD1, OR10G2, OR2A2, OR2W1, OR5AC2, PACS1, PAH, PAQR4, PARP14, PCLO, PCMT1, PCNT, PCNX4, PELI2, PFKM, PGGT1B, PGP, PHACTR1, PHLDA3, PIK3CD, PIK3R4, PIM3, PKD1, PKIA, PLAT, PLEC, PLEKHG2, PMM2, PNLIPRP2, PNMA2, PNO1, POLE3, PPM1B, PPP1R2, PRCP, PRIM2, PRKAR2B, PRKCA, PRPF38B, PRR11, PSMA7, PSMD4, QSER1, RAB21, RAB27A, RAB27B, RACK1, RAMP2, REEP5, RFC1, RFC3, RGS2, RHEB, RHOQ, RMND5B, RNASE4, RND2, RNF144A, RNMT, RPL14, RPL26, RPSA, RPUSD3, RRAD, RSU1, SASH1, SCG5, SCGB3A1, SCNN1G, SCRG1, SELENOM, SELPLG, SEMA3B, SEPHS1, SERP1, SH3BGRL, SHCBP1, SKIC3, SLC1A1, SLC22A4, SLC23A3, SLC26A2, SLC30A1, SLC44A2, SLC68A1, SLITRK6, SMARCA2, SMPDL3B, SNCA, SNRPE, SPATA18, SPOCK3, SRMS, SRSF8, ST13, ST3GAL4, STARD4, STIP1, STRN4, SUCLA2, SULT1E1, TACR1, TBCE, TBL1XR1, TESC, TEX261, TFCP2L1, TGFA, TGFBI, TGOLN2, THRA, TIGAR, TM2D3, TM7SF3, TM9SF4, TMEFF2, TMEM38B, TMSB15A, TNC, TNFRSF11B, TPX2, TRIM6, TRMT5, UBE2G1, UBE2N, UBE2W, USP7, VCL, VIM, VIPR1, VPS35, WBP4, WDR83OS, WNT5A, XPR1, XXYLT1, ZAR1, ZFAND3, ZNF107, ZNF473, ZNF518B, ZNF610, ZNG1A

Column: 1476-4598-12-70-S6.xlsx-c2_all_v3_1_symbols_7ARACNE_FAe-Unnamed_277
Genes (349): AARS1, ABCA12, ABCC10, ABL1, ACADM, ADCYAP1R1, ADGRL1, ADRB3, AFG3L2, AKT2, ALMS1, ALOX12, AMD1, ANAPC5, ANGPT1, ANXA4, APLP2, ARHGAP44, ARHGEF1, ARL5B, ARRB1, ATG5, ATP1B3, ATP5PF, ATP6V0A1, AXL, B4GALT5, BET1, BET1L, BEX4, BID, BLVRB, BMP6, BRD7, BZW2, C10orf120, C19orf12, C1QBP, C5AR1, CALM3, CAMK2N2, CARHSP1, CAVIN1, CAVIN2, CBX4, CCL2, CCL8, CD180, CD4, CD40, CDC42EP1, CDC50A, CDK3, CELSR2, CERS6, CFAP53, CHDH, CLXN, CNNM4, CNOT9, CNTN1, COG7, COL8A2, COX11, COX5A, CREB1, CSNK1D, CSRNP1, CTH, CYP1B1, DDX46, DHODH, DIAPH1, DIP2C, DOCK10, DOK7, DR1, DZIP1, EEF1A1, EEF1A2, EEF1D, EID1, EIF2S2, EIF3M, ELAVL2, ELP5, EMP2, ENPP1, EOMES, EPCAM, EPPK1, ETFDH, EYA2, FAM234B, FAM43B, FANCG, FASN, FBXL12, FBXO25, FCHO2, FEN1, FFAR4, FGFR2, FH, FRMD6, GALNT7, GANAB, GATA3, GATC, GDF3, GDF6, GFRA2, GINS2, GJB5, GLA, GLIS2, GLP2R, GNB4, GRPEL1, GSDME, GTF2H2C, GTF2H3, GTF3A, GYG1, GZMM, H2AC13, H2BC5, HACE1, HAP1, HMGB3, HOXB5, HTR1B, HYI, ICAM3, IFIT2, IFIT3, IGFBP3, INHBA, INPP1, IPO4, IRAK1, ITGA6, JADE1, JAK2, JUP, KCNC1, KCNN4, KNSTRN, LDAF1, LGALS1, LHFPL6, LILRB3, LMCD1, LMNA, LOC389831, LPAR2, LPCAT2, LPCAT4, LXN, LY75, M1AP, MAGT1, MAP3K5, MAPK4, MCCC2, MEAK7, MECOM, MED25, MED6, METTL3, MRPS25, MSH2, MSH4, MTIF2, MUTYH, MX2, MZT2B, NAP1L1, NCAPD3, NCOA3, NDFIP1, NEGR1, NEU1, NFIB, NIN, NIPSNAP1, NOC2L, NPC2, NRAS, NRIP2, NXN, OCLN, ODR4, OR10H2, OR1D2, OR2T1, OR2T5, ORC6, OSGEPL1, P2RX5, P4HTM, PAOX, PARP1, PARP14, PCGF2, PDIA3, PEX11A, PGA3, PHF20, PHGDH, PICK1, PIK3R1, PITX2, PLA2G7, PLAGL2, PLAU, PLPP1, PNLIP, PNPT1, PODN, POGLUT3, POLE, POLR2E, POM121, PPID, PPP1R10, PPP2R3C, PPP2R5E, PRDM14, PRIM2, PRIMPOL, PRKCD, PRKDC, PSMC4, PSMD10, PSMD9, PTPRB, PXDN, PYGB, QDPR, RALGAPA1, RALY, RBBP4, RBFOX2, RBX1, RCAN2, RGS2, RHCG, RHOBTB2, RIF1, RILPL1, RIPOR3, RNASEL, RNF44, RNMT, RPL27, RPS23, RPS27L, RRAGD, RRBP1, RSPO2, SALL3, SASS6, SCAMP5, SCAP, SCARB2, SCN3B, SDHC, SDS, SEPTIN4, SERPINA6, SERPINB1, SESN1, SFRP1, SH3GL2, SIAE, SLC12A5, SLC25A4, SLC26A3, SLC2A1, SLC2A2, SLC39A4, SLC7A5, SLX9, SMC1A, SNX5, SORD, SORL1, SPN, SREK1, ST8SIA1, STAT1, STEAP4, STRADA, STXBP6, SYNE3, TADA2B, TAF5, TASOR2, TBC1D8, TCF7, TCIM, TCIRG1, TF, THRA, TIMELESS, TJP2, TLE2, TMCC3, TMEFF1, TMEM117, TNFRSF12A, TOR1AIP1, TPM2, TPT1, TRAF5, TRIM59, TRMT10A, TRPC1, TTC5, TTC9, TUBGCP2, TUG1, UACA, UBE2K, UBE2N, UBE2T, UCHL5, VAV2, VBP1, VLDLR, VPREB1, VPS36, VPS4B, VRTN, WDR89, WNT5A, WWP1, XPO6, ZBTB12, ZBTB20, ZC3H12C, ZFC3H1, ZMIZ2, ZNF22, ZNF419, ZNF429, ZNF483, ZNF626

Column: 1476-4598-12-70-S6.xlsx-c2_all_v3_1_symbols_7ARACNE_FAe-Unnamed_278
Genes (346): ABCA3, ABCB9, ADAMTS3, AGAP3, AKAP13, ALOX5AP, ANKH, ANXA3, AOPEP, AP1B1, AP1G1, AP5Z1, APOC4, ARFRP1, ARHGEF2, ARL6IP1, ARSD, ASPH, ATP2A1, ATP6V1E1, ATP9A, ATXN1, BET1L, BIK, BLK, BLNK, BNIP3L, BTN2A2, BUB3, C2CD3, C8orf33, CA6, CALM2, CAP1, CASP2, CBFB, CCDC191, CCT5, CD1E, CD200, CD320, CD81, CDC50A, CDC6, CDC7, CDH10, CDK15, CENPH, CFAP96, CHEK1, CHL1, CLASP2, CLDN10, CLDN2, CLDN5, CLIC1, COL6A3, CRHR1, CRTAC1, CSF2RB, CTBP2, CXADR, CXCL10, CXCR4, CYP27B1, DAPK2, DAPL1, DCAF15, DCAF16, DCP2, DEPDC1, DHPS, DIMT1, DKK2, DLX2, DNAJB5, DNAJC15, DNAJC21, DOCK11, DPYSL4, DSC3, DTL, DTYMK, DUSP4, EBP, EDIL3, EFNA1, ELF3, ELOA, ELOVL7, EMG1, EML3, EPHX2, ERCC8, ERLIN2, EVA1C, F5, FAM81A, FAR1, FBLN5, FBXL16, FBXO3, FBXW7, FCGR2C, FEV, FGF10, FHIT, FHL2, FOXN1, FOXQ1, G3BP2, GATA4, GCA, GIP, GLS, GMDS, GMPPB, GPR108, GRB10, GRIK1, GSTCD, HAS2, HBS1L, HCN1, HEATR6, HLA-A, HMGCLL1, HNRNPA1, HP, HP1BP3, HPCAL1, HTATSF1, ICAM2, IDUA, IL1RAPL2, INAVA, INVS, IPO13, IRAG2, ISG15, ITGB1BP1, ITPR2, KANSL1L, KCNN4, KIF23, KIN, KPNA3, KRIT1, LAMB3, LAMC2, LANCL1, LAYN, LITAF, LPAR3, LRP1, LRPPRC, MAF, MAPKAPK2, MARCHF7, MCM7, MECOM, MEIS2, MEP1B, MGLL, MMP19, MORN2, MPHOSPH9, MPZL3, MR1, MRC1, MRE11, MTMR4, MTRF1, MYL9, MYLK, MYO18A, NAA30, NBN, NCBP2, NCEH1, NFKBIZ, NUF2, OPN1MW2, OR10H1, OR14I1, OR1F1, OR2H1, ORC5, PAX3, PCDH8, PCLAF, PGA4, PHB1, PHF19, PIK3R2, PIK3R3, PIP4P1, PLAUR, PLCG2, PLEC, PM20D2, PMP22, PNISR, PNLIP, PNLIPRP2, PNOC, POLR2E, POU2F1, PPCDC, PPP1R12C, PPP2R5C, PRPF18, PSAT1, PSEN2, PSIP1, PSMD14, PSMD8, PTEN, PTGR1, PTP4A1, PTP4A2, RALGPS2, RAPGEF4, RARG, RASL10A, RBBP8, RELN, RIBC1, RIDA, RIPOR1, RNF144B, RPL27A, RPL30, RPL32, RPN2, RRM2, RTCB, RUNDC3B, RUNX3, RXFP1, SAC3D1, SAMHD1, SCIN, SCN1B, SDC1, SEC61G, SELENOW, SEMA4B, SEPTIN7, SERPINB4, SERPINE2, SH3BGRL, SIAH1, SIGIRR, SIGMAR1, SIVA1, SKA3, SLC13A3, SLC15A4, SLC1A4, SLC23A2, SLC33A1, SLC38A2, SLC39A7, SLC4A9, SLC52A3, SLC7A5, SMAGP, SMIM7, SMPD2, SNCAIP, SNRPD3, SNRPF, SNRPG, SP1, SPAG5, SPEN, SPINT2, SRGN, SRI, SRP72, SRPK2, SRPX, SSR3, STMN1, STX1A, STX7, STX8, SULF1, SULT1A1, SURF1, TAB2, TAF1D, TAGLN, TBCC, TCFL5, TERF1, TFAP2C, TFDP1, TGFBR2, TIGAR, TMEM121, TMEM33, TMT1B, TNNC1, TNNC2, TNNI2, TOMM40L, TRIM29, TRIM5, TRIM68, TRIOBP, TRIP13, TRMT10B, TSEN54, TSNAXIP1, TSPAN13, TSPAN14, TTC17, TUBA3C, TUBB, TUG1, UBE2G1, USF3, USP12, USP14, VPS37B, VPS54, VPS9D1, WDR3, WDR76, WSB1, WSB2, WWP2, YAP1, YME1L1, ZC3HAV1, ZFTRAF1, ZMYND8, ZNF239, ZNF532, ZNF552, ZNF667, ZNF770, ZNF79, ZNF804A

Column: 1476-4598-12-70-S6.xlsx-c2_all_v3_1_symbols_7ARACNE_FAe-Unnamed_279
Genes (343): ABHD2, ACAP1, AFDN, AKAP5, AKR1B10, ALAS1, AMMECR1, AMOTL2, AMPH, ANGPT2, ANKRD33B, ANKRD40, ARHGAP5, ARHGEF4, ARMCX6, ASAH1, ASCL2, ASPHD2, ASXL1, ATAD2, ATG12, BAG6, BAIAP2, BCAT1, BCL2L11, BDNF, BHLHA9, BLCAP, C11orf52, C1QTNF1, C1orf54, C3orf62, C7, CA10, CALR3, CAPNS2, CASP8AP2, CAT, CAVIN1, CBX3, CCL20, CCN2, CCNG1, CD34, CD44, CDC45, CDH1, CDH13, CELSR3, CENPE, CENPN, CFAP68, CFD, CH25H, CHD7, CHORDC1, CISD1, CKB, CLEC2B, CLIP2, CLK3, CMAS, CMC2, CMTM7, CNBP, CNOT8, CNTN4, COL17A1, CORO1C, COX7A1, CRTAC1, CRTC2, CTC1, CTSB, CTSH, CXCR5, CYBA, CYP26A1, CYSTM1, DCTPP1, DCUN1D3, DEGS1, DERA, DMAC2L, DNAJB9, DNM3, DOK1, DUSP1, DUSP29, EEF1E1, EEIG2, EFHD2, EIF4B, EIF5A, EIF5B, EMC8, EML1, EML3, EPB41L4B, EPHA3, ERLIN2, ERO1A, ETV6, EXO1, EXOSC7, FAM133B, FAM168B, FBXO5, FFAR2, FGF19, FLRT2, FOXM1, FURIN, GAS6, GATA2, GATB, GBP1, GDI2, GEMIN2, GLO1, GLRX2, GLUD2, GMCL1, GMPS, GPER1, GPR37, GSTM2, GTF3A, GUCY1A1, H2AC8, HBP1, HERPUD1, HGSNAT, HLA-B, HMGA1, HMGA2, HMGCL, HNRNPR, HOXA1, HOXC13, HPCAL1, HSF2, HSP90AA1, HSPA1A, HSPA8, IKBKE, IL6, IL6R, IMPDH2, INHBB, INSYN1, INTS9, KCNA3, KIF20A, KLF6, KRCC1, LARGE2, LARP1, LARP6, LHX4, LIG4, LMCD1, LOXL1, LPAR6, LRP4, LRPAP1, LRPPRC, LRRC37A2, LSS, LY6H, MAP1B, MAP2K4, MARCKSL1, MATR3, MCAM, MCM7, MEF2C, MGAM, MLN, MMP1, MROH1, MRPL12, MRPL57, MRS2, MST1, MTHFS, MUTYH, NDE1, NDFIP2, NDUFA9, NHERF1, NISCH, NONO, NPR1, NPS, NT5E, NTRK2, OGFOD3, OPN3, OR1L3, OR2C1, OR2T2, OR2T27, P4HA1, PAK1, PARD6B, PAX5, PFKP, PFN2, PGA5, PGCKA1, PHLPP2, PI15, PIM2, PJA2, PKM, PLCB4, PLCG1, PLD2, PLEC, PLIN5, PLP2, PLXNA3, PLXNC1, PMEL, POLRMT, POMC, POP7, POU2F2, PPIF, PPP4R1, PRIMPOL, PRRX1, PSAT1, PSG6, PSMB1, PSMB4, PTBP3, PTGER1, PTGER3, PTK2, PTPN7, PTPRE, PUS3, RAB11FIP4, RAB2A, RABEP1, RBM43, RBMS1, RCC2, RESF1, RETNLB, RFC1, RGS17, RIF1, RIMS2, RIN3, RIOK1, RNF13, RPL27, RPL27A, RPL37, RPS10, SCARA3, SCARA5, SEC22B, SEC62, SECISBP2, SEPTIN10, SERPINA9, SFXN1, SH3BGRL3, SIAH2, SIPA1L2, SIPA1L3, SIRT1, SLC22A1, SLC24A3, SLC25A46, SLC30A5, SLC32A1, SLC33A2, SLC36A1, SLC5A11, SLC5A6, SMARCD2, SNX17, SNX29, SOX3, SPARCL1, SQOR, SSX2IP, STAT2, STEAP1, STEAP3, STK10, SYTL2, TAF1D, TBK1, TEX30, TFRC, TGFB1, TGIF2, TIAM1, TIMM23, TMCC2, TMED7, TMEM178A, TMEM214, TMEM267, TMEM47, TNFRSF12A, TNFSF9, TOMM70, TP53I11, TPBG, TPD52, TPP1, TRAF2, TRIM29, TRIM36, TSPAN13, TUBA4A, TUFM, UBE2D3, USHBP1, UTP20, VAX1, VEGFA, VEGFC, VIL1, WARS1, XKR4, ZBED4, ZBTB47, ZCWPW1, ZNF212, ZNF467, ZNF658, ZNF669, ZNF704, ZNF827, ZSCAN16

Column: 1476-4598-12-70-S6.xlsx-c2_all_v3_1_symbols_7ARACNE_FAe-Unnamed_280
Genes (347): AAMDC, ABHD4, ACSS2, ADCY10, ADGRB3, AKR1C2, AKR1C3, ALDOC, ALMS1, ANKMY2, AP1AR, APAF1, APCDD1, ARHGEF12, ASCC1, ATP13A3, B4GALNT2, BAMBI, BCCIP, BHLHE41, BORA, BTN1A1, C19orf12, CA2, CACNG4, CARD11, CASP8AP2, CBLN4, CCDC77, CCDC86, CCDC93, CCNB2, CCND2, CCT7, CD19, CD207, CD55, CD99, CDC123, CDK1, CEBPZ, CEP192, CIAO1, CILP, CIMAP3, CITED2, CKAP2, CLCA2, CLIC4, CLIP3, CLPTM1L, COL7A1, CRIP1, CRYM, CTSF, CTSS, CYTH4, DACH1, DCAF5, DDAH2, DDR1, DDX46, DECR1, DEFB106A, DIP2C, DIPK1B, DLD, DNAAF2, DNAJB5, DNAJB9, DNAJC18, DPT, DTL, DUSP5, DUSP6, DYNC1H1, DYNLT3, EEF1D, EHMT2, EIF2AK2, EMP1, ENOSF1, ERH, ERLIN1, ESRP2, ETV4, EVL, EZH2, F2RL1, FAM13A, FAM20C, FAM3C, FCER1G, FIS1, FNDC4, FSAF1, FST, FZD2, GABBR2, GALNT1, GBE1, GCC1, GCLM, GDF3, GEMIN6, GFM1, GFOD1, GGH, GIT2, GJB1, GLB1, GMFB, GOLT1A, GOT2, GPNMB, GSTA3, GSTT2, H2AZ1, H2AZ2, H4C5, HES2, HIPK2, HLA-C, HLX, HMG20A, HMGB2, HMGCR, HMX2, HNRNPA1, HSPD1, HTATIP2, HTRA1, IFI16, IFT20, IFT46, IGF2BP3, IL18, IL2RA, INHBA, INPP1, INSIG1, INTS10, IRS2, ISCU, ITGAE, ITGB4, ITGB6, KCNN4, KDELR3, KEL, KIAA1143, KIF4A, KLF3, KLRC2, KSR1, L1CAM, LDB3, LIFR, LIPA, LRRC41, LRRC8D, LRRN1, LSG1, LSM6, LTA4H, LUC7L, LYSMD3, LYZ, MAP6D1, MAZ, MCM3, MCTP1, MCTS1, MEIS1, MEP1A, METTL5, MICAL2, MID1, MKI67, MKRN2, MPPE1, MSH6, MTMR2, MXD4, MYB, MYCN, MYH3, MYL4, MYLIP, N4BP2L2, NAA15, NAAA, NACAD, NATD1, NCAN, NDC1, NDUFAF3, NEFM, NEK4, NEK6, NFKB2, NKTR, NMU, NPPA, NRARP, NT5DC2, NTNG1, NTNG2, NUDT5, NUF2, OGT, OPN1LW, OR10A6, OR1L1, OR2T35, OR3A1, OR7C2, PAEP, PARVB, PAWR, PCBP2, PFKFB4, PFN2, PGAP1, PHF21A, PHF7, PITX2, PKIB, PLA2G4A, PLCG2, PLEKHA1, PLK3, PLPP3, PLS3, PLXND1, PMAIP1, PNN, PNPO, PNRC1, PPFIBP1, PPIC, PPP2R3A, PPP3CC, PRKCH, PRKD1, PRKDC, PRNP, PRPF40A, PSMA4, PSMC3IP, PTPN21, PTPRC, PTPRCAP, PTPRU, RAC1, RANBP9, RASSF5, RBM38, RETREG3, RHOBTB3, RNF114, RNF214, RPL23, RPL28, RPL34, RPL5, RPLP1, RTRAF, RYR3, S100A3, SACK1G, SCGB1D2, SEPHS2, SIL1, SKIC8, SKP1, SLAMF1, SLC12A2, SLC1A2, SLC25A4, SLC26A6, SLC35A3, SLC44A1, SLC67A1, SLK, SMAD5, SNRPD2, SORL1, SOWAHD, SPARCL1, SPPL2B, SRF, SRPK1, SRSF3, SS18, STAC2, SYCP1, SYT1, SYT2, SYTL1, SYTL2, TACC3, TARP, TBC1D1, TCEAL1, TCF15, TCF20, TCN1, TFAP2A, TFPI, TGM2, TIA1, TIMP2, TLR6, TMED10, TMEM50B, TMUB1, TNFAIP3, TNFRSF11A, TNFSF13B, TNPO3, TOMM40L, TOMM70, TOP2A, TRAM1L1, TRPV2, TSHZ1, TSPYL5, TTC7A, TVP23B, UBE2Q1, UCKL1, UCP2, UFC1, UGCG, UGT1A9, UNC45A, USP33, WDR90, WNT6, YBX3, ZBBX, ZC3HC1, ZFHX3, ZFP1, ZMYND11, ZNF613

Column: 1476-4598-12-70-S6.xlsx-c2_all_v3_1_symbols_7ARACNE_FAe-Unnamed_281
Genes (337): ABCE1, ACSL1, ADAMTS1, ADM, AGO2, AGPAT2, AHNAK2, AKR7A3, ALOX5, ANKRD52, AP1M2, AP3S2, APH1A, APOBEC3B, APPL1, ARF4, ARFGEF1, ATF3, ATG7, ATL1, ATP1B1, ATRX, ATXN3, AURKB, B3GAT3, BIRC5, BLOC1S1, BTG2, C1orf54, CALML4, CALR, CARHSP1, CBX3, CCDC28A, CCNE1, CCT5, CD27, CD81, CD8A, CDC14B, CDC42SE2, CDKN2B, CDYL, CELA1, CENPT, CES1, CFAP45, CFAP97, CITED4, CNTN2, COL11A1, COL11A2, CPNE5, CRB1, CRHBP, CRIM1, CSTF1, CXCL9, CXCR5, CYB5A, CYB5R3, CYP20A1, CYRIB, CYS1, DARS2, DBN1, DCAF8, DDIT4, DDX17, DDX21, DEPTOR, DERA, DHX29, DKK3, DLX2, DLX5, DMAC1, DPEP1, DPH6, DTYMK, EGFLAM, EIF1, EIF4G1, ELF2, ELOVL2, EML2, ENG, EPHA3, ETV6, EXOSC8, EXT2, FA2H, FABP3, FAM110A, FBLN2, FBLN7, FBXO9, FCGR2A, FHIP2A, FIMP1, FLT4, FMN2, FOXP1, GEM, GLCCI1, GLMN, GLTP, GMNN, GOLIM4, GOT1L1, GOT2, GPR137B, GSTT1, GTF2I, HAGHL, HDGFL3, HEBP1, HELLS, HLA-DMA, HLA-DRA, HLA-DRB1, HSPA9, HSPB8, ICA1L, IDH3A, IGFBP4, IL11RA, IL15RA, INTS1, IRF8, ITGA6, ITGB1BP1, ITGB8, ITM2A, ITPRID2, JAM2, JPH1, KDSR, KERA, KLHDC9, KNG1, KRT19, KRT32, LAMP3, LAPTM4B, LCE3D, LDHB, LGALS1, LIG1, LMNB2, LMO1, LRIF1, LRRC10B, MAD1L1, MAGEA4, MCM4, METTL1, MFSD6L, MRPL40, MRPL52, MRPS2, MT1G, MT1H, MTA1, MYH6, NAA15, NAA16, NARS1, NBEA, NBL1, NCAM2, NCOA2, NDUFB8, NETO2, NKIRAS2, NLRC4, NNT, NOAZFP, NPAS1, NR2F6, NR3C1, NRAS, NT5C3B, NTRK3, NUDT7, OASL, OCIAD1, OR1J2, OR1L4, OR3A2, OR7A5, PAFAH1B1, PCBP4, PCLAF, PCM1, PCP4, PDE4D, PDE8B, PGP, PHGDH, PHLPP2, PHYKPL, PINK1, PIP4P2, PKP1, PLA2G4A, PLAUR, PLG, PLK1, POLH, PON2, PPARA, PPAT, PPIH, PPP2R2D, PPP4R3B, PRKACA, PRKCI, PRKRA, PRR13, PRRX1, PRSS35, PSG3, PSMB3, PSMF1, PSMG1, PSPH, PUS7L, RAB1A, RABGEF1, RACGAP1, RAD1, RAD50, RAP2A, RASEF, RBM14, RECQL4, RGR, RHBG, RHOQ, RNMT, ROCK2, RPL29, RPL35, RPS5, RPS6KA5, RRP7A, S100A11, SASH1, SCAF8, SCGB1A1, SDHAF1, SELENOI, SERPINH1, SFRP4, SGO2, SH3YL1, SIDT2, SKP2, SLC12A8, SLC1A1, SLC25A33, SLC2A2, SLC35A1, SLC35A5, SLC39A14, SLC3A2, SLC43A3, SLC46A3, SLC47A1, SLCO4A1, SNRK, SNX19, SOS1, SPZ1, SQLE, SRP68, SRSF1, SRSF3, SS18, SSR2, STAMBP, STAT1, STOX2, STXBP6, SYT1, TADA2A, TAF9, TBCCD1, TCEAL1, TCF25, TCP10L, TEAD1, TENT5A, TFF1, TGIF1, THOC3, TIGD5, TMEFF1, TMEM179, TMEM63A, TMT1A, TNFSF15, TOP2A, TOR1B, TPX2, TRAF3IP3, TRIM21, TRIM66, TRIO, TRPV2, TUBD1, UBA3, UBAC1, UBE2V2, UBL3, UCP1, UPB1, UTP3, VAMP4, VAT1, VCAM1, WARS1, WEE1, WRN, YWHAZ, YY1, ZC2HC1C, ZCCHC3, ZNF106, ZNF239, ZNF385B, ZNF442, ZNF510, ZNF711, ZRANB3, ZSCAN21

Column: 1476-4598-12-70-S6.xlsx-c2_all_v3_1_symbols_7ARACNE_FAe-Unnamed_282
Genes (345): ABCB10, ABCF2, ABHD10, ACD, ACLY, ADD1, ADH5, ADIPOR2, AGAP2, AIFM1, AKAP7, AKAP9, AMD1, APOLD1, APRT, ARHGEF18, ASCL1, ASS1, ATOH8, ATP5PD, ATP6V0A1, ATXN1, AZIN1, BABAM1, BACE2, BAIAP3, BEGAIN, BEX4, BLK, BLOC1S1, C1QC, C3orf52, C4orf33, CBX3, CD302, CDK5RAP2, CDKN1B, CDYL2, CENPM, CEP135, CGN, CHEK1, CHST12, CHST7, CIP2A, CLCN2, CLDN10, CMA1, COA5, COL1A2, COX5A, CPD, CRABP1, CRLF3, CRLS1, CSMD3, CSRNP3, CTBP1, CTSD, CTSS, CYP2S1, DFFA, DHRS9, DHX30, DHX40, DKC1, DPF1, DPYSL5, DST, DUSP10, DUSP12, E2F3, ECI1, EFEMP2, EIF4A3, EIF4E2, EMC7, ENPP2, ENTPD8, EPB41L2, EPB41L3, EPHB3, ERGIC2, EVI2B, EXOC3L4, F2R, FABP3, FASTKD1, FCAR, FGF13, FGFR4, FGG, FKBP7, FMN1, FNBP4, FOXE1, FOXO1, FRMD6, FSCN1, FSTL1, FUNDC1, FXYD1, GABRR2, GAL3ST1, GAREM1, GART, GATAD1, GCA, GCC2, GDPD1, GHRH, GINS1, GINS4, GJA3, GLRX5, GPC1, GPR137B, GPR39, GPRASP3, GSR, H2AC25, HAT1, HDHD3, HLA-DMB, HLA-DQA1, HLA-DRA, HLF, HNRNPA1, HNRNPA3, HPDL, HSPA5, HSPA8, HTR4, IFI27L2, IFITM1, IGF2BP1, IGF2BP2, IKZF2, IL21R, INPP5A, IQGAP2, IQSEC1, ITGA10, ITGB8, JCAD, KAT2A, KCNB2, KCNC4, KCNF1, KCNH6, KDELR3, KDM4B, KHK, KLF10, KLF3, KLF7, KLF9, KLHL2, KLHL6, LITAF, LONP1, LPCAT1, LRRC27, LRRC28, MAFG, MAPK14, MASP1, MCF2, MCM10, MCM7, MICB, MMP13, MMP9, MOB3B, MPZL1, MRPL34, MRPS31, MSI2, MST1R, MTF2, MTHFD2L, MUC1, MXD4, MYOT, MZB1, NAT1, NBEAL2, NCK1, NCOA2, NEK8, NISCH, NOP56, NPR2, NR1D2, NSG1, NUP37, OR10A5, OR7C1, OR8U8, ORC6, OSBPL8, OSBPL9, PACC1, PACSIN2, PAPSS1, PARP10, PARP2, PAXX, PCCB, PCOLCE, PDCD2, PDE4B, PDGFRA, PDS5B, PDZD2, PEMT, PEX19, PKP4, PLEK, PLPP3, PLXNB2, POLQ, PORCN, PRDM1, PRICKLE2, PRKACB, PRPF40A, PSD2, PSMC6, PSMD11, PTGDS, PTPN13, PTTG1, PTTG2, PUM1, QKI, RBMS2, RBP4, RCBTB2, RCSD1, RHO, RMND5B, RNASE1, RNF170, RNPEP, RPL10, RPL31, RPLP0, RPP40, RPS15A, RPUSD1, SAA1, SCO1, SDC1, SEC61A2, SELENOM, SERPINA3, SF1, SGK3, SHTN1, SIRT3, SLC16A14, SLC17A5, SLC1A2, SLC22A11, SLC22A14, SLC22A5, SLC23A1, SLC2A4, SLC35G2, SLC60A1, SLC7A7, SLCO4A1, SLF1, SMAP2, SMARCD3, SMC1A, SMCHD1, SNCA, SNRPN, SOD3, SORCS3, SPINT1, SPR, SRM, SRPK2, STAT5A, STBD1, STK17B, STMN1, STX12, STXBP6, SUB1, SUZ12, TAF11, TASOR2, TBX21, TCEAL3, TCF7L2, TCN2, TENT5C, TIPARP, TKT, TM7SF3, TMC8, TMEM100, TMEM245, TMEM259, TMEM69, TMEM80, TOR3A, TOX, TPR, TRAPPC1, TRIR, TSC22D3, TSPAN4, TTC9, TUBB2B, TUBB3, TWF2, UBA6, UBE2D1, UBE2K, UBE2W, UBE4B, UFSP2, UGT2B10, UGT8, UHRF1, USP7, UTP25, VAV3, VKORC1L1, WARS1, WBP2, WEE1, WNT1, WWC1, YKT6, ZACN, ZNF24, ZNF317, ZNF556, ZSCAN22

Column: 1476-4598-12-70-S6.xlsx-c2_all_v3_1_symbols_7ARACNE_FAe-Unnamed_283
Genes (334): ACLY, ACTN4, ACVR1, ADAM12, ADAM15, ADGRL2, AKAP9, AKR1B1, ALPG, AMD1, AMFR, APBA2, APLNR, AQP6, ARF6, ARID1A, ARID4A, ARL2BP, ARSJ, ASAH1, ATIC, AZI2, BIN1, BPIFA3, BUB1, C11orf86, C17orf75, C4BPB, CACNA1G, CAD, CADM1, CAMSAP1, CBLB, CCNA2, CCNI, CCR7, CCSAP, CD274, CDH24, CDX2, CENPE, CENPU, CH25H, CHD7, CHL1, CHST1, CHST2, CLDN9, CLEC4E, CLTB, CNR1, COL26A1, COL6A2, COMP, COX4I1, CR1, CROT, CRYAB, CXCL1, CXCL8, CXCR4, CYB5D2, DAZAP1, DCAF11, DEFB108B, DENR, DEPDC5, DESI1, DGKG, DLK2, DNM1, DPP10, DRAM2, DSCC1, DUSP4, DUSP6, DUSP8, DYRK2, E2F3, ECM2, EDEM1, EDRF1, EGF, EGR2, EHD4, EIF2B4, EIF4H, ELAVL1, ELAVL2, ELOVL6, EXOSC1, FAIM2, FASN, FAT2, FCHO2, FCN2, FEN1, FGF7, FMNL2, FMO3, FNIP2, FZD2, GAMT, GAR1, GAREM2, GDI1, GEMIN6, GH2, GHR, GHRHR, GLYAT, GPX4, GTF2H1, H4C16, HACD2, HIP1, HLA-C, HLA-DOA, HLA-G, HMGN5, HOXB4, HPR, HSPB8, HSPD1, ID2, IER5, IGFBP2, IGFBP6, IL11RA, IL17RD, IRAK1, ISYNA1, ITGA3, ITGAV, ITPK1, JAK2, JUN, KCNA4, KCTD14, KHDRBS3, KIF23, KLF7, KRABD4, KRT4, LBH, LEPR, LIX1L, LNP1, LNX1, LRRC8D, LSM5, LTBR, LY6H, MAFB, MAOA, MAPK1, MCC, MCM2, MCM8, MEF2A, MESP1, METTL9, MEX3D, MICAL1, MLLT3, MMD, MPG, MPZL2, MRAS, MRPL18, MRPL3, MTERF3, MUC8, MYB, MYBL2, MYBPC1, MYL4, MYLK, MYO5B, MYO6, NAAA, NAV2, NDUFC1, NDUFS8, NECTIN2, NFAT5, NIBAN1, NKAPD1, NLRC4, NMI, NOL10, NOP10, NOP56, NRXN1, NT5C3A, NT5M, NUDT4, NUFIP2, NUP210, NUP88, NUTM1, OMA1, OR2AG1, OR8U9, PALS1, PARP1, PARP12, PBX1, PCDH9, PEA15, PEX11B, PHLDB1, PIM3, PIR, PLAAT3, PLAC8, PML, POGLUT3, POLDIP3, POLR3G, PPIC, PPIL2, PPM1L, PPP3CB, PRDM14, PREX1, PRKACG, PRKD3, PRKDC, PROC, PROX1, PRPF31, PSD3, PSMB10, PSMD6, PSTPIP2, PTPN7, PVR, PXDN, RAB34, RAB38, RAB3A, RAB6A, RANBP1, RAP1A, RASGRP1, RASL10B, RASL12, RLN2, RNF167, ROR1, RPL15, RPL19, RPL22L1, RPL28, RPL32, RPN2, RRM1, S100A6, SAC3D1, SCTR, SDCBP2, SENP2, SEPTIN6, SERPINF1, SERPINF2, SH3RF3, SHB, SIPA1L2, SIVA1, SKA2, SLC16A6, SLC18B1, SLC1A3, SLC22A2, SLC25A12, SLC25A19, SLC25A24, SLC27A2, SLC29A1, SLC37A4, SLC3A1, SLC3A2, SLC6A3, SLIT1, SMAD1, SMC6, SMIM11, SNF8, SNTA1, SOAT1, SOAT2, SOCS2, SPC25, SQLE, SRC, SRGN, SRP54, STAU2, STEEP1, STX11, SUPT5H, SUPT7L, SUSD4, SYNE1, TAPBP, TBL1XR1, TCF4, TEK, TK1, TKFC, TMEM43, TMEM59, TMEM97, TRIAP1, TSC22D2, TSPAN3, TSPAN6, TUBB2A, UBE2K, UCHL5, UQCRC1, USP6, VEGFC, VPS29, VPS33B, VPS72, WWP1, YARS1, YPEL2, ZCCHC17, ZNF146, ZNF160, ZNF606

Column: 1476-4598-12-70-S6.xlsx-c2_all_v3_1_symbols_7ARACNE_FAe-Unnamed_284
Genes (339): AASS, ABLIM3, ABTB1, ACOX1, ADAM17, ADGRG5, AGRN, AHDC1, AKIRIN2, ALAS1, ALDH1A3, ALDOB, AMOTL2, ANP32E, ANXA2, ANXA7, APEX2, APOBR, ARHGAP15, ASTN2, ATG16L2, BBS5, BCAT1, BEX4, BNIP3, C21orf91, C5AR2, C9orf153, C9orf85, CAD, CADPS, CALM1, CAPG, CASP8, CASTOR2, CAVIN3, CBFB, CCL19, CCPG1, CD14, CD3D, CD53, CD55, CD82, CDK2AP1, CEP55, CEP83, CFAP69, CHAT, CHD4, CIP2A, CIRSR, CLEC4M, CLN6, CNIH2, CNOT3, COL11A2, COL16A1, COMMD8, COQ4, COX5A, CPQ, CREB3L4, CUL1, CXCL12, CXCL8, CYB5A, CYB5R5, CYBA, CYCS, CYTL1, DDX11, DDX5, DECR1, DEGS2, DENR, DEPDC1, DEPP1, DHODH, DLGAP5, DNAJC1, DST, DYNC2I1, DYNLL1, ECE1, EDEM1, EFCAB11, EIF2S1, EIF3E, EIF4G1, ELF1, EMP2, ENAH, ENTPD3, EPB41L4B, EXPH5, FABP4, FASTKD1, FAT2, FBXW12, FDXR, FIBIN, FKBP11, FRG1, GDF15, GDF5, GEM, GFPT2, GGA2, GHSR, GIMAP1, GLIPR1, GNA13, GOLIM4, GP2, GPD2, GPR176, GPR68, GTF2A1, GTF2E1, H1-0, H2BC15, H3-3A, H3-3B, HLA-DOB, HMGCS1, HNRNPA1, HOXC4, HR, HS3ST3B1, HSPA5, ICOS, IFI27L2, IFIH1, IL1B, IL7R, INHBA, INKA2, INPP5F, IQGAP2, IRAK1, ITIH5, KCND3, KCNJ8, KDM1A, KDM6B, KIF2A, KIF6, KLF6, LAMA5, LAMC1, LAMP2, LARS2, LDB1, LHCGR, LPCAT1, LRRC39, LRRC8C, LXN, MAD2L1, MAGEF1, MAPK8, MAPRE2, MBOAT2, MBP, MCHR1, MCTS1, MIF, MINDY3, MMP9, MRFAP1L1, MRPS31, NAMPT, NAV3, NBL1, NCKIPSD, NCR1, NHERF4, NOTUM, NPTX1, NR2C2AP, NR2F6, NR4A2, NSD2, OPN1SW, OPN3, OR4F3, OR6K6, OR9G9, PABPN1, PANK3, PAQR4, PBX1, PCM1, PCNA, PDAP1, PDE4DIP, PDIA4, PDX1, PERP, PEX7, PFN1, PGAP2, PHLDB2, PIGM, PKD2, PKDREJ, PLRG1, PLXNB2, POLR2L, POP5, PPARA, PPARG, PPM1G, PPME1, PPP1R13B, PPP1R14B, PPP1R1C, PPP1R7, PPP2R5B, PRDM8, PRDX6, PRKCA, PSMA1, PSMA3, PSMC6, PSMD10, PTGER2, PUS7L, QKI, RAB17, RANGAP1, RAPGEF6, RBBP6, RECQL, RECQL5, REPS2, RFC3, RFTN1, RIMS3, RIT1, RMND1, RND3, RNF168, RNF25, ROPN1B, RPL34, RRAGC, RRM1, RRP7A, RUMY1, SCARF2, SCN7A, SCN8A, SDC4, SDF4, SEC14L2, SELL, SERPINB1, SERPINB6, SETX, SF3A2, SH3BGRL2, SINHCAF, SLC24A1, SLC44A1, SLC45A3, SLC4A3, SLC6A8, SLIT3, SLPI, SMC2, SMG7, SMTN, SNAI2, SNX3, SPACA9, SPMIP5, SPRY4, SREBF1, SRSF3, SSBP2, STK32B, SUV39H1, SUV39H2, TAF15, TAGLN2, TAL1, TBC1D15, TBC1D19, TBC1D22A, TBX19, TCEAL9, TCF4, TESPA1, TET3, TFAP2A, TFRC, TIGD7, TMEM165, TMEM41B, TMEM45B, TMEM86B, TNFAIP3, TPX2, TRAM1L1, TREM1, TRIO, TRMT1, TSGA10IP, TSPAN31, TSPAN7, TSPAN8, TSPYL5, TTC28, TTLL9, TTYH2, TUBB4B, TUSC2, TYMS, UBE2N, UBL3, UCP3, UGT2A3, UNC5B, UPP1, USP31, VWA2, WNK1, WNT11, XPA, XRCC2, YWHAQ, ZBTB20, ZC3H8, ZFP2, ZFP36, ZFP36L1, ZFR
